Source: Rummagene, which extracts columns of genes from supplementary tables. Genes are given as human symbols even where the study used another organism, and not in the table's order.

Genes (21): ALCAM, APP, BTLA, CD40, CD48, CD6, CD86, CD99, F11R, FCER2, FLT3, GRN, IL16, ITGB2, LCK, MIF, NCAM1, PECAM1, SELPLG, TNF, TNFSF13B
Column: 42003_2025_9431_MOESM1_ESM.pdf-231-Unnamed_0

Genes (23): BTLA, CD22, CD40, CD48, CD86, CRYGC, F11R, FCER2, FLT3, GRN, IL16, IL1A, ITGB2, LCK, MIF, MPZ, NAMPT, PECAM1, PTPRC, SELPLG, SEMA3F, TNF, TNFSF13B
Column: 42003_2025_9431_MOESM1_ESM.pdf-231-Unnamed_2

Genes (25): ADGRE5, ALCAM, APP, BTLA, CD22, CD48, CD6, CD86, CD99, CRYGC, FCER2, FLT3, GRN, IL16, IL1A, ITGB2, LCK, MIF, NCAM1, PECAM1, PTPRC, SELPLG, SEMA3F, TNF, TNFSF13B
Column: 42003_2025_9431_MOESM1_ESM.pdf-231-Unnamed_3

Genes (1405): ABHD17A, ABI3, ABLIM1, ACAP2, ACP5, ACRBP, ACSL1, ACTB, ACTG1, ACTN1, ACTN4, ADA2, ADAM15, ADAM28, ADAM8, ADAP2, ADGRE2, ADGRE5, ADGRG1, ADIPOR1, ADISSP, ADK, AFF3, AGFG1, AGK, AGPAT3, AGTPBP1, AGTRAP, AHNAK, AHR, AIF1, AIM2, AKNA, ALCAM, ALDH1A1, ALDH2, ALDH3B1, ALDOA, ALOX5, ALOX5AP, AMPD2, ANO6, ANPEP, ANXA1, ANXA2, ANXA5, ANXA6, AOAH, AP1S2, AP2A1, AP2S1, APAF1, APLP2, APMAP, APOBEC3A, APOBEC3G, APOBR, APP, APPL1, AQP3, ARAP1, ARAP2, AREG, ARHGAP15, ARHGAP26, ARHGAP27, ARHGAP9, ARID5B, ARL4C, ARMH1, ARPC1B, ARPC2, ARPC3, ARPC5, ARPC5L, ARRB1, ARRB2, ASAH1, ASGR1, ATF5, ATG16L2, ATG3, ATM, ATOX1, ATP1B3, ATP2B4, ATP5F1B, ATP5F1E, ATP5MF, ATP5MJ, ATP6V0B, ATP6V0C, ATP6V0D1, ATP6V0E1, ATP6V1B2, ATP6V1F, ATP8B4, B2M, B4GALT1, BACC1, BACH1, BACH2, BANK1, BASP1, BCL11A, BCL11B, BCL2, BCL2A1, BCL3, BCL6, BCL7A, BEST1, BEX3, BHLHE40, BID, BIN2, BIRC3, BLK, BLNK, BLOC1S1, BLOC1S2, BLVRA, BLVRB, BNIP3L, BRI3, BSG, BST1, BST2, BTG1, BZW1, C12orf57, C12orf75, C19orf38, C1QA, C1orf162, C1orf21, C3AR1, C5AR1, C9orf72, CALHM6, CALM1, CALM2, CALM3, CALML4, CALR, CAMK1, CAMK4, CAMKK2, CANX, CAP1, CAPG, CAPN12, CAPNS1, CAPZA2, CARD16, CARD19, CARD9, CARS1, CASK, CASP1, CAST, CAT, CAVIN2, CBFA2T3, CBLB, CCDC186, CCDC50, CCDC88A, CCDC88B, CCDC88C, CCL4, CCL5, CCND3, CCR1, CCR7, CD14, CD151, CD160, CD163, CD164, CD19, CD1C, CD1D, CD2, CD22, CD24, CD247, CD248, CD27, CD28, CD2AP, CD300A, CD300C, CD300E, CD300LF, CD302, CD320, CD33, CD36, CD37, CD3D, CD3E, CD3G, CD4, CD40, CD44, CD5, CD52, CD6, CD63, CD68, CD69, CD7, CD72, CD74, CD79A, CD79B, CD81, CD82, CD83, CD86, CD8A, CD8B, CD93, CD99, CDA, CDC25B, CDC42EP3, CDC42SE1, CDCA7L, CDH23, CDK17, CDK2AP1, CDK2AP2, CDKN1A, CDKN1B, CDKN1C, CDKN2D, CDV3, CEBPA, CEBPB, CEBPD, CEP78, CES1, CFD, CFL1, CFLAR, CFP, CHCHD10, CHP1, CHST12, CHST15, CIB1, CIITA, CIMAP1B, CISD3, CISH, CKAP4, CKLF, CLDND1, CLEC12A, CLEC2B, CLEC2D, CLEC4A, CLEC4C, CLEC4E, CLEC7A, CLECL1, CLIC1, CLIC3, CLTA, CLTC, CLU, CMC1, CMIP, CMTM5, CMTM6, CNIH4, CNPY3, COBLL1, COMT, CORO1B, CORO1C, COTL1, COX5A, COX5B, COX6B1, COX8A, CPNE5, CPPED1, CPVL, CREB5, CREG1, CRIP1, CRIP2, CRTAP, CSF1R, CSF2RA, CSF2RB, CSF3R, CSK, CST3, CST7, CSTA, CSTB, CTBP1, CTNNA1, CTSA, CTSB, CTSC, CTSD, CTSH, CTSL, CTSS, CTSW, CTSZ, CUX1, CX3CR1, CXCL16, CXCR3, CXCR4, CXXC5, CYB561A3, CYBA, CYBB, CYFIP1, CYLD, CYRIA, CYRIB, CYTH4, DAB2, DAPK1, DAPP1, DBI, DBNL, DDAH2, DDIT4, DDOST, DENND10, DENND1A, DENND2D, DENND5A, DERL3, DGKA, DGKZ, DHRS7, DICER1, DIP2A, DMXL2, DNAJB1, DNAJB6, DOCK2, DOCK5, DOCK8, DOK2, DOK3, DPYD, DPYSL2, DRAP1, DSTN, DUSP1, DUSP2, DUSP5, DUSP6, DYNLL1, DYSF, EAF2, EEF1B2, EEF1G, EFHD2, EHBP1L1, EIF2AK1, EIF2AK4, EIF3E, EIF3G, EIF4A1, EIF4A3, EIF4EBP1, ELOB, EMILIN2, EMP3, ENHO, ENO1, EOMES, EPB41, EPB41L3, EPN1, EPSTI1, ERN1, ETFA, ETS1, ETV6, EVI2B, EVL, EZR, F13A1, FAM110A, FBP1, FBXL5, FCER1A, FCER1G, FCER2, FCGR1A, FCGR2A, FCGR2B, FCGR3A, FCGRT, FCHSD2, FCMR, FCN1, FCRL1, FCRL2, FCRL3, FCRL5, FCRL6, FCRLA, FERMT3, FES, FGD2, FGFBP2, FGL2, FGR, FKBP11, FKBP15, FKBP1A, FLII, FLNA, FLOT1, FLT3, FLT3LG, FMNL1, FOS, FOSL2, FOXP1, FOXP3, FPR1, FRAT2, FTH1, FTL, FXYD5, FYB1, FYN, G6PD, GAA, GABARAP, GABARAPL2, GAPDH, GAPT, GAS6, GAS7, GASK1B, GATA3, GBP1, GBP2, GBP4, GBP5, GCA, GCH1, GDI2, GIMAP1, GIMAP5, GIMAP6, GIMAP7, GLIPR1, GLIPR2, GLRX, GLUL, GMFG, GNA15, GNAI2, GNAQ, GNAS, GNB1, GNB2, GNG10, GNG11, GNG2, GNG5, GNG7, GNLY, GNPTAB, GNS, GP1BB, GP9, GPBAR1, GPCPD1, GPR183, GPR65, GPX4, GRAP2, GRB2, GRINA, GRK2, GRK3, GRN, GSN, GSTK1, GSTO1, GSTP1, GUK1, GZMA, GZMB, GZMH, GZMK, GZMM, H2AC6, H2AJ, H3-3A, H3-3B, H3C10, HACD4, HCK, HCST, HEBP2, HERC5, HERPUD1, HES4, HEXB, HIF1A, HIGD2A, HK3, HLA-A, HLA-B, HLA-C, HLA-DMA, HLA-DMB, HLA-DOB, HLA-DPA1, HLA-DPB1, HLA-DQA1, HLA-DQA2, HLA-DQB1, HLA-DRA, HLA-DRB1, HLA-DRB5, HLA-E, HM13, HMGA1, HMOX1, HNMT, HOPX, HRH2, HSBP1, HSH2D, HSP90AA1, HSP90B1, HSPA1A, HSPA4, HSPA5, HSPB1, HVCN1, HYOU1, ICAM1, ICAM3, ID2, IDH2, IDH3A, IDS, IER2, IER3, IER5, IFI30, IFI35, IFI44, IFI44L, IFI6, IFIT2, IFIT3, IFITM1, IFITM2, IFITM3, IFNGR1, IFNGR2, IFT57, IGF2R, IGFBP7, IGFLR1, IGSF6, IKZF2, IL10RA, IL13RA1, IL17RA, IL18R1, IL18RAP, IL1RN, IL2RB, IL2RG, IL32, IL3RA, IL4R, IL6ST, IL7R, ILK, IMPA2, IMPDH1, INPP4B, INSIG1, IQGAP1, IQGAP2, IRAG2, IRAK3, IRF1, IRF4, IRF5, IRF7, IRF8, ISCU, ISG15, ISG20, ITGA2B, ITGA6, ITGAL, ITGAM, ITGAX, ITGB1, ITGB2, ITGB3, ITGB7, ITK, ITM2A, ITM2B, ITM2C, ITPK1, ITSN2, JAK1, JAK2, JAML, JCHAIN, JDP2, JPT1, JUN, JUNB, KCNE3, KCTD12, KDELR2, KDM1B, KIAA0040, KIAA0513, KIAA0930, KIF2A, KLF10, KLF2, KLF3, KLF4, KLF6, KLRB1, KLRC1, KLRC2, KLRC4, KLRD1, KLRF1, KLRG1, KLRK1, LACTB, LAG3, LAIR2, LAMTOR1, LAMTOR2, LAMTOR4, LAP3, LAPTM5, LAT, LAT2, LBH, LCK, LCP1, LDHB, LDLRAP1, LEF1, LEPROTL1, LFNG, LGALS1, LGALS2, LGALS3, LGALS9, LGMN, LILRA1, LILRA2, LILRA4, LILRA5, LILRA6, LILRB1, LILRB2, LILRB3, LILRB4, LIME1, LIMS1, LITAF, LMAN1, LMO2, LPCAT1, LPCAT2, LRP1, LRRC25, LRRFIP1, LRRK2, LRRN3, LSP1, LST1, LTA4H, LTB, LTBR, LY6E, LY86, LY96, LYAR, LYL1, LYN, LYST, LYZ, MACF1, MACROH2A1, MAFB, MAL, MAN2B1, MANF, MAP2K3, MAP3K11, MAP3K3, MAP3K7CL, MAP3K8, MAPK1, MAPKAPK2, MAPKAPK3, MAPRE2, MARCKS, MARCKSL1, MATK, MAX, MBD2, MBD4, MBOAT7, MBP, MCL1, MCOLN1, MCTP1, MCTP2, MED13L, MEF2A, MEF2C, MEFV, MEGF9, METRNL, METTL9, MFSD1, MFSD12, MGAT1, MGAT4A, MGST1, MGST2, MIDN, MLEC, MLLT3, MMD, MNDA, MOB1A, MPEG1, MPIG6B, MPP1, MRPL10, MRPL40, MS4A1, MS4A6A, MS4A7, MSN, MSRB1, MT-ATP8, MT-CO2, MT-ND3, MT-ND4L, MT-ND6, MT2A, MTDH, MTPN, MTSS1, MTURN, MX1, MX2, MXD1, MYADM, MYBL1, MYC, MYD88, MYDGF, MYH9, MYL12A, MYL12B, MYL6, MYL9, MYO1E, MYO1F, MYO1G, MYO9B, MYOF, MYOM2, MZB1, NAAA, NACC2, NADK, NAGA, NAGK, NAIP, NAMPT, NAP1L1, NAPRT, NAPSA, NBEAL2, NBPF14, NBPF19, NCAM1, NCF1, NCF2, NCF4, NCK2, NCOA4, NCOR2, NCR1, NCR3, NDFIP1, NDUFB2, NDUFB7, NELL2, NEURL1, NFAM1, NFATC2, NFE2, NFKBIA, NFKBIZ, NGLY1, NHERF1, NIBAN3, NICOL1, NINJ1, NKG7, NLRP3, NME2, NOP10, NOPCHAP1, NOSIP, NOTCH2, NPC2, NPM1, NR4A1, NR4A2, NREP, NRGN, NRROS, NT5C3A, NT5E, NUCB2, NUDT16, NUMB, NUP214, OAS1, OAS3, OAZ1, ODC1, OGFR, OGFRL1, OGT, OPN3, OPTN, OS9, OSBPL11, OSCAR, OST4, OSTC, OSTF1, OTULINL, OXNAD1, P2RX1, P2RX5, P4HB, PABPC1, PADI4, PAG1, PAK1, PALM2AKAP2, PARK7, PARP1, PARP14, PARP15, PARP8, PARVG, PAX5, PAXX, PBXIP1, PCED1B, PDE3B, PDE4B, PDIA3, PDIA4, PDIA6, PDLIM1, PDLIM5, PDXK, PECAM1, PF4, PFN1, PGAM1, PGD, PGK1, PGLS, PGRMC1, PHACTR1, PHACTR2, PHF19, PICALM, PIEZO1, PIK3AP1, PIK3IP1, PIK3R1, PILRA, PIM1, PIM2, PIM3, PIP4K2A, PITPNC1, PKM, PKN1, PLAAT4, PLAC8, PLAGL2, PLAUR, PLBD1, PLCB2, PLCG2, PLD3, PLD4, PLEC, PLEK, PLEKHA2, PLEKHF1, PLEKHO1, PLEKHO2, PLP2, PLPP5, PLSCR1, PLSCR3, PLXDC2, PLXNB2, PLXNC1, PNPLA6, POLD4, POLR2L, POU2AF1, POU2F2, PPBP, PPDPF, PPIB, PPIF, PPM1F, PPM1K, PPP1CA, PPP1R14A, PPP1R14B, PPP1R15A, PPP1R18, PPP1R9B, PPP2R5C, PPT1, PRAM1, PRDM1, PRDX3, PRDX6, PRELID1, PRF1, PRKACA, PRKAR2B, PRKCD, PRKCH, PRMT2, PRMT2IP, PRSS23, PSAP, PSMA4, PSMB3, PSME2, PSTPIP2, PTAFR, PTEN, PTGDR, PTGER2, PTGS1, PTP4A2, PTPN1, PTPN12, PTPN18, PTPN4, PTPN6, PTPRC, PTPRCAP, PTPRE, PTPRJ, PTTG1IP, PXN, PYCARD, PYGL, PYHIN1, QKI, R3HDM4, RAB10, RAB11A, RAB11FIP1, RAB24, RAB29, RAB31, RAB32, RAB3D, RAB5IF, RAC1, RAC2, RALB, RALGPS2, RAP1B, RARA, RASAL3, RASGRP4, RASSF1, RASSF2, RASSF4, RBM39, RBM47, RBP7, RBX1, RCAN3, RCSD1, REL, RELT, RETN, RGCC, RGS10, RGS18, RGS19, RGS2, RHOA, RHOB, RHOC, RHOG, RHOQ, RILPL2, RIN3, RIOK3, RNASE2, RNASE6, RNASEK, RNASET2, RNF11, RNF125, RNF130, RNF141, RNF144B, RNF149, RNF166, RNF167, RNF213, RNH1, RNPEP, RORA, RPL18A, RPL22L1, RPL3, RPL30, RPL32, RPL4, RPL5, RPL8, RPN1, RPN2, RPS10, RPS12, RPS13, RPS18, RPS26, RPS3A, RPS5, RPS6, RPS6KA4, RRAS, RRBP1, RSU1, RTKN2, RTN1, RTN3, RTN4, RUBCNL, RUFY1, RUFY3, RUNX2, RUNX3, RXRA, S100A10, S100A11, S100A12, S100A4, S100A6, S100A8, S100A9, S1PR5, SAMD3, SAMHD1, SARAF, SASH3, SAT1, SAT2, SATB1, SCARB2, SCIMP, SCO2, SCPEP1, SDCBP, SDF2L1, SEC11A, SEC11C, SEC14L1, SEC61B, SEC61G, SEC62, SECTM1, SEL1L3, SELENOS, SELL, SELPLG, SEMA4A, SEPTIN7, SEPTIN9, SERF2, SERP1, SERPINA1, SERPINB1, SERPINB6, SERPINF1, SESN3, SFT2D2, SGK1, SH2B3, SH2D1A, SH2D1B, SH2D2A, SH2D3C, SH3BGRL3, SH3BP1, SH3BP2, SH3YL1, SHTN1, SIDT2, SIGLEC1, SIGLEC10, SIPA1, SIRPA, SIRPB1, SIRPG, SKAP1, SKAP2, SLAMF7, SLC11A1, SLC15A3, SLC15A4, SLC16A3, SLC1A5, SLC25A37, SLC25A5, SLC2A3, SLC2A6, SLC31A2, SLC43A2, SLC7A5, SLC7A7, SLC8A1, SLFN5, SMAP2, SMARCB1, SMARCD3, SMC6, SMCO4, SMIM14, SNAP23, SND1, SNN, SNX10, SNX18, SNX2, SNX27, SNX29, SNX3, SOCS3, SOD1, SOD2, SORL1, SORT1, SOX4, SP110, SP140, SPARC, SPCS1, SPCS2, SPCS3, SPG21, SPI1, SPIB, SPINT2, SPN, SPOCK2, SPON2, SPTAN1, SPTLC2, SPTSSB, SQOR, SQSTM1, SRGN, SSBP4, SSR1, SSR3, SSR4, ST14, ST6GALNAC4, STAB1, STAM, STAT1, STAT2, STAT4, STK10, STK17A, STMN1, STOM, STT3A, STX10, STX11, STX7, STXBP2, SUB1, SULF2, SULT1A1, SUN2, SWAP70, SYK, SYNE1, SYNE2, SYNGR2, SYPL1, SYTL1, SYTL3, TACC1, TAF10, TAGAP, TAGLN2, TALDO1, TAP1, TBC1D8, TBX21, TBXAS1, TC2N, TCEA1, TCF25, TCF4, TCF7, TCF7L2, TCIRG1, TCL1A, TESC, TESPA1, TET2, TFDP2, TGFB1, TGFBI, TGFBR3, THEM4, THEMIS, THEMIS2, TIGIT, TIMP1, TIMP2, TKT, TLE5, TLN1, TLR2, TLR4, TM9SF2, TMED10, TMED9, TMEM109, TMEM123, TMEM154, TMEM167A, TMEM170B, TMEM176A, TMEM176B, TMEM205, TMEM219, TMPO, TMSB10, TMSB4X, TNFAIP2, TNFAIP3, TNFRSF13B, TNFRSF13C, TNFRSF18, TNFRSF1A, TNFRSF1B, TNFSF10, TNFSF13, TNFSF13B, TOM1, TPD52, TPI1, TPM3, TPM4, TPP1, TPR, TPST2, TPT1, TRABD2A, TRADD, TRAF3IP3, TRAF4, TRAM1, TRAPPC5, TRAT1, TREML1, TRIM58, TRIM8, TSC22D1, TSC22D3, TSEN54, TSPAN13, TSPAN3, TSPAN32, TSPAN33, TSPO, TSTD1, TTC38, TTC39C, TTYH3, TUBA1A, TUBA1B, TUBA4A, TUBB1, TXK, TXN, TXNDC17, TXNDC5, TYMP, TYROBP, UBB, UBE2D1, UBE2F, UBE2J1, UBE2L6, UBE2R2, UBR4, UBXN11, UCP2, UGCG, UNC119, UNC93B1, UPP1, UQCR11, USP15, USP3, UTRN, UVRAG, VAMP5, VAMP8, VASP, VCAN, VCL, VEGFB, VIM, VMP1, VPREB3, VPS37B, VSIR, WARS1, WASF2, WBP2, WDFY4, WDR1, WIPF1, WSB1, XBP1, XCL1, XCL2, YBX1, YBX3, YWHAE, YWHAH, YWHAQ, ZAP70, ZBED11, ZBTB38, ZBTB7A, ZCCHC7, ZDHHC7, ZEB2, ZFAND5, ZFP36, ZFP36L1, ZFP36L2, ZMIZ1, ZNF106, ZNF385A, ZNF467, ZNF683, ZNF703, ZYX
Column: 42003_2025_9431_MOESM3_ESM.xlsx-Supplementary_Data_1-Unnamed_1

Genes (378): ABCA9, ABLIM3, ABTB2, ACSL1, ADAMDEC1, ADAR, ADM, AHNAK2, AIM2, AKT3, ALDH1A1, ALYREF, AMPH, ANGPTL1, ANKFY1, ANKRD22, ANXA2R, APOBEC3A, APOBEC3G, APOL1, APOL2, APOL3, APOL6, AQP9, ARG2, ARHGEF3, ATF3, ATP10D, B2M, B4GALT5, BAG1, BATF2, BCL2L14, BCL3, BLVRA, BLZF1, BMAL1, BST2, BTN3A3, BUB1, C1S, C4orf33, CASP1, CASP7, CCDC92, CCL19, CCL2, CCL4, CCL5, CCL8, CCNA1, CCND3, CCR1, CD163, CD274, CD38, CD69, CD74, CD80, CD9, CDK17, CDK18, CDKN1A, CEACAM1, CEBPD, CES1, CFB, CGAS, CHMP5, CLEC2B, CLEC4D, CLEC4E, CMTR1, CNP, COMMD3, COXFA4L3, CPT1A, CREB3L3, CRP, CRY1, CSRNP1, CTCFL, CX3CL1, CXCL10, CXCL11, CXCL9, CYP1B1, CYTH1, DCP1A, DDIT4, DDX3X, DDX60, DEFB1, DEPP1, DHX58, DTX3L, DUSP5, DYNLT1, EHD4, EIF2AK2, EIF3L, ELF1, ENPP1, EPAS1, EPSTI1, ERLIN1, ETV6, ETV7, EXT1, FAM241A, FBXO6, FCGR1A, FFAR2, FKBP5, FLT1, FNDC3B, FNDC4, FUT4, FZD5, G6PC1, GAK, GALNT2, GBP1, GBP2, GBP3, GBP4, GBP5, GCA, GCH1, GEM, GJA4, GK, GLIPR2, GLRX, GMPR, GPATCH11, GPX2, GTPBP1, GTPBP2, GZMB, HEG1, HELZ2, HERC6, HES4, HESX1, HK2, HLA-C, HLA-E, HLA-F, HLA-G, HPSE, HSH2D, IDO1, IFI16, IFI27, IFI30, IFI35, IFI44, IFI44L, IFI6, IFIH1, IFIT1, IFIT2, IFIT3, IFIT5, IFITM1, IFITM2, IFITM3, IFNGR1, IFNLR1, IGFBP2, IL15, IL15RA, IL17RB, IL1RN, IL6ST, IMPA2, IRAK4, IRF1, IRF2, IRF7, IRF9, ISG15, ISG20, JADE2, JAK2, JUNB, KIAA0040, LAMP3, LAP3, LGALS3, LGALS9, LGMN, LIPA, LMO2, LRG1, LY6E, MAB21L2, MAFB, MAFF, MAP3K14, MAP3K5, MARCKS, MASTL, MAX, MCL1, MCOLN2, MCUB, MICB, MOV10, MS4A4A, MSR1, MT1F, MT1G, MT1H, MT1M, MT1X, MTHFD2L, MVB12B, MX1, MX2, MYD88, MYOF, N4BP1, NAMPT, NAPA, NCF1, NCOA3, NDC80, NFIL3, NMI, NOD2, NOS2, NPAS2, NRN1, NT5C3A, NUP50, OAS1, OAS2, OAS3, OASL, ODC1, OGFR, OPTN, P2RY6, PABPC4, PADI2, PARP12, PDGFRL, PDK1, PFKFB3, PHF11, PI4K2B, PIM3, PLAAT4, PLEKHA4, PLIN2, PLSCR1, PMAIP1, PML, PMM2, PNPT1, PNRC1, PPM1K, PRAME, PRKD2, PSMB10, PSMB8, PSMB9, PTMA, PUS1, PXK, RAB27A, RASGEF1A, RASSF4, RBCK1, RBM25, RETREG1, RGS1, RIGI, RIPK2, RNASE4, RNF114, RNF19B, RNF213, RNF24, RPL22, RSAD2, RTCB, RTP4, S100A8, SAA1, SAMD4A, SAMHD1, SAT1, SCARB2, SCO2, SECTM1, SERPINB9, SERPINE1, SERPING1, SHFL, SIRPA, SLC15A3, SLC16A1, SLC1A1, SLC25A28, SLC25A30, SLFN12, SLFN5, SMAD3, SNN, SOCS1, SOCS2, SP110, SPATS2L, SPSB1, SPTLC2, SSBP3, ST3GAL4, STAP1, STARD5, STAT1, STAT2, STEAP4, SUN2, TAGAP, TAP1, TAP2, TBX3, TCF7L2, TDRD7, TENT5A, TENT5C, TFEC, THBD, TIMP1, TLK2, TLR3, TLR7, TMEM140, TMEM255A, TMEM268, TMEM51, TNFAIP3, TNFAIP6, TNFRSF10A, TNFSF10, TNFSF13B, TRAFD1, TREX1, TRIM14, TRIM21, TRIM25, TRIM34, TRIM38, TRIM5, TRIM56, TXNIP, TYMP, UBA7, UBE2L6, ULK4, UNC93B1, UPP2, USP18, VAMP5, VEGFC, VMP1, WARS1, WHAMM, XAF1, YBX3, ZBP1, ZBTB21, ZC3HAV1, ZNF107, ZNF385B
Column: 42003_2025_9431_MOESM3_ESM.xlsx-Supplementary_Data_4-Gene_sets_used_for_single-cell_module_scoring

Genes (81): ACP5, ANXA5, APOBEC3C, ATP6V1C2, BST2, CCL3, CCND2, CD27, CD38, CD63, CD7, CD82, CDK2AP2, CKS2, COTL1, COX5A, CTLA4, CTSD, CXCL13, CXCR6, DDIT4, DNPH1, DUSP4, DYNLL1, ENTPD1, FABP5, FASLG, FKBP1A, GALM, GPR25, GZMB, HAVCR2, HLA-DRA, HLA-DRB5, HMGN1, IDH2, IFI35, IFNG, IGFLR1, ISG15, ITGAE, ITM2A, KRT81, KRT86, LAG3, LAYN, MYO7A, NDFIP2, PARK7, PDCD1, PDIA6, PHLDA1, PRDX3, PRDX5, PSMB3, PSMC3, PSMD4, PSMD8, PTTG1, RAB27A, RANBP1, RBPJ, RGS1, RGS2, SAMSN1, SARDH, SIRPG, SIT1, SNAP47, SNRPB, STMN1, SYNGR2, TIGIT, TNFRSF18, TNFRSF1B, TNFRSF9, TNIP3, TOX, TPI1, UBE2L6, VCAM1
Column: 42003_2025_9431_MOESM3_ESM.xlsx-Supplementary_Data_4-Unnamed_1

Genes (12): CST7, CTSW, GNLY, GZMA, GZMB, GZMH, IFNG, KLRB1, KLRD1, KLRK1, NKG7, PRF1
Column: 42003_2025_9431_MOESM3_ESM.xlsx-Supplementary_Data_4-Unnamed_2

Genes (71): ABL1, ABL2, ADAM10, ADAM17, ADAM8, AIF1, AIRE, APOD, APP, CCL2, CCL20, CCL21, CCL26, CCL3, CCL5, CCR2, CCR6, CD200, CD200R1, CD99, CD99L2, CORO1A, CRK, CRKL, CXCL10, CXCL11, CXCL12, CXCL13, CXCL16, DEFA1, DEFA1B, DOCK8, ECM1, F11R, FADD, FUT7, GPR15, GPR15LG, GPR183, IL27RA, ITGA4, ITGAL, ITGB3, ITGB7, LRCH1, MSN, MYO1G, OXSR1, PIK3CD, PIK3CG, PLEC, PYCARD, RHOA, RIPK3, RIPOR2, S100A7, S1PR1, SELENOK, SLC12A2, SPN, SPNS2, STK39, TMEM102, TNFRSF14, TNFSF14, WNK1, WNT5A, XCL1, XCL2, XG, ZAP70
Column: 42003_2025_9431_MOESM3_ESM.xlsx-Supplementary_Data_4-Unnamed_4

Genes (56): ADA, ADAM8, AKT1, ARG2, BAK1, BAX, BCL10, BCL11B, BCL2, BCL2L11, BCL3, BMP4, CCL5, CD27, CD274, CHEK2, CLC, DFFA, DNAJA3, DOCK8, EBF4, EFNA1, FADD, FAS, FASLG, GIMAP8, GLI3, GPAM, HIF1A, IDO1, IL2RA, IL7R, JAK3, KDELR1, KIFAP3, LGALS16, LGALS3, LGALS9, LMBR1L, P2RX7, PDCD1, PIP, PRELID1, PRKCQ, PRKD2, PTCRA, RAG1, RIPK1, RIPK3, RPS6, SLC46A2, ST3GAL1, TP53, TSC22D3, WNT5A, ZC3H8
Column: 42003_2025_9431_MOESM3_ESM.xlsx-Supplementary_Data_4-Unnamed_5

Genes (13): ADAM10, ADAM9, AZU1, CD33, CSF1, DYSF, FN1, FOXP1, HYAL2, LILRB4, MT1G, NPY, SPACA3
Column: 42003_2025_9431_MOESM3_ESM.xlsx-Supplementary_Data_4-Unnamed_6

Genes (35): ACIN1, APCS, BMP4, CD4, CD74, CDK6, CSF1, CSF1R, CSF2, CTNNBIP1, DCSTAMP, FASN, FES, FOXP1, GPR68, HLA-DRB1, HOXA7, IFI16, IL31RA, IL34, INPP5D, IRF7, JUN, MED1, MT1G, MYC, MYH9, PDE1B, PIR, PPARG, SP3, THOC5, VEGFA, ZBTB46, ZFP36L1
Column: 42003_2025_9431_MOESM3_ESM.xlsx-Supplementary_Data_4-Unnamed_7

Genes (40): ADGRB1, AKT1, AXL, C1QA, C1QB, C1QC, CALR, CD14, CD163, CD209, CD36, CLEC7A, CX3CR1, DOCK1, ELMO1, FCGR1A, FCGR2A, FCGR2B, FCGR3A, FCGR3B, GPR132, GULP1, ITGA5, ITGAM, ITGAV, ITGAX, ITGB5, LAMP1, LAMP2, LRP1, MERTK, MSR1, NR1H3, P2RY2, RAB5A, RHOG, SCARF1, SIGLEC1, STAB1, TIMD4
Column: 42003_2025_9431_MOESM3_ESM.xlsx-Supplementary_Data_4-Unnamed_8

Genes (54): ADORA2A, ATP13A3, ATP2B1, CCL2, CD1D, CEBPD, CXCL1, DNAJB4, DPYD, EHD1, EIF4E, FGL2, FOS, FUCA1, GCLM, GIMAP6, HIVEP1, HIVEP2, ICAM1, IL1RN, IL6, ITGAV, JAG1, KCNJ2, KMO, LPL, MAFF, MS4A6A, MSC, NAB1, NFKB1, NR4A3, OLR1, P2RY13, PDSS1, PHLDA1, PHLDA2, PPP1R15A, RAPGEF2, RCBTB2, SAV1, SERPINB9, SERPINE1, SLAMF7, SLC35A1, SLC39A8, SPHK1, STK38L, TNFAIP6, TNIP3, TPST1, TRAF1, UAP1, ZBTB10
Column: 42003_2025_9431_MOESM3_ESM.xlsx-Supplementary_Data_4-Unnamed_9

Genes (56): A2M, ADAMDEC1, C1QB, CCL23, CD59, CD69, CD93, CHST2, CPM, CRISPLD2, CTSC, CTSK, CYP51A1, DENND4C, DUSP6, EGR1, EREG, FAH, FOSB, FYN, GPNMB, HPSE, ICAM3, IFI44L, LGMN, MAOA, MARCKSL1, MS4A4A, MXD1, NLRP3, NPC1, NR1H3, NR4A2, NUPR1, OSBPL1A, PDE4B, PF4, PLAC8, PLTP, PMP22, RGS2, RNASE2, S100A12, S100A8, SELL, SIK1, SLC1A3, SLC38A6, SLC47A1, SLCO4C1, TFPI, THBS1, TNFSF10, TREM2, VCAN, VNN2
Column: 42003_2025_9431_MOESM3_ESM.xlsx-Supplementary_Data_4-Unnamed_10

Genes (6): HLA-A, HLA-B, HLA-C, HLA-E, HLA-F, HLA-G
Column: 42003_2025_9431_MOESM3_ESM.xlsx-Supplementary_Data_4-Unnamed_11

Genes (13): HLA-DMA, HLA-DMB, HLA-DOA, HLA-DOB, HLA-DPA1, HLA-DPB1, HLA-DQA1, HLA-DQA2, HLA-DQB1, HLA-DQB2, HLA-DRA, HLA-DRB1, HLA-DRB5
Column: 42003_2025_9431_MOESM3_ESM.xlsx-Supplementary_Data_4-Unnamed_12

Genes (17): CD19, FAS, FCGR2B, FCRL3, FCRL5, IL10RA, IL21R, IL2RA, IL6R, IRF4, ITGAX, SLAMF7, TBK1, TBX21, TLR7, TNFRSF13B, ZEB2
Column: 42003_2025_9431_MOESM3_ESM.xlsx-Supplementary_Data_4-Unnamed_13

Genes (9): BACH2, CCR7, CR2, CXCR5, ETS1, IRF8, TCF7, TNFAIP3, TRAF5
Column: 42003_2025_9431_MOESM3_ESM.xlsx-Supplementary_Data_4-Unnamed_14

Genes (6): MLH1, MSH2, NSD2, PMS2, TGFB1, TNFSF13
Column: 42003_2025_9431_MOESM3_ESM.xlsx-Supplementary_Data_4-Unnamed_15

Genes (11): ATAD5, CD28, CD40, IL2, IL4, MLH1, MSH2, PAXIP1, PMS2, PTPRC, TBX21
Column: 42003_2025_9431_MOESM3_ESM.xlsx-Supplementary_Data_4-Unnamed_16

Genes (110): AICDA, APLF, ATAD5, BATF, BCL6, BTK, CCR6, CD22, CD28, CD40, CD40LG, CD86, CGAS, CLCF1, CR1, CTNNBL1, CYREN, DNAJB9, EPHB2, ERCC1, EXO1, EXOSC3, EXOSC6, FCGR2B, FCRL3, FOXP3, GAPT, GPI, HLA-E, HMCES, HPX, HSPD1, IL10, IL13, IL13RA2, IL2, IL21, IL27RA, IL33, IL4, IL40, IL4R, IL5, IL6, KMT5B, KMT5C, LIG4, MAD2L2, MCM3AP, MLH1, MSH2, MSH3, MSH6, MZB1, NBN, NDFIP1, NFKBIZ, NHEJ1, NSD2, PARP3, PAXIP1, PHB1, PHB2, PKN1, PMS2, POLB, POLL, POLQ, PRKDC, PTPRC, RBP4, RIF1, RNF168, RNF8, SAMHD1, SANBR, SASH3, SHLD1, SHLD2, SHLD3, SLC15A4, STAT6, STX4, SUPT6H, SWAP70, TBX21, TCF3, TFRC, TGFB1, THOC1, TLR9, TMBIM6, TNF, TNFRSF4, TNFSF13, TNFSF4, TP53BP1, TRAF2, TRAF3IP2, TRAF6, TREX1, UNG, VAMP3, VPREB1, VPREB3, XBP1, XCL1, XRCC4, YY1, ZPBP2
Column: 42003_2025_9431_MOESM3_ESM.xlsx-Supplementary_Data_4-Unnamed_17

Genes (36): ABCB9, ACE, B2M, CALR, CLEC4A, ERAP1, ERAP2, FCER1G, FCGR1A, HFE, HLA-A, HLA-B, HLA-C, HLA-E, HLA-F, HLA-G, IDE, IFI30, IKBKB, LNPEP, MFSD6, MICA, MICB, MR1, PDIA3, RAET1E, RAET1G, RAET1L, SAR1B, TAP1, TAP2, TAPBP, TAPBPL, ULBP1, ULBP2, ULBP3
Column: 42003_2025_9431_MOESM3_ESM.xlsx-Supplementary_Data_4-Unnamed_18

Genes (37): ARL8B, B2M, CD74, CTSD, CTSE, CTSF, CTSL, CTSS, CTSV, DNM2, FCER1G, FCGR2B, HLA-DMA, HLA-DMB, HLA-DOA, HLA-DOB, HLA-DPA1, HLA-DPB1, HLA-DQA1, HLA-DQA2, HLA-DQB1, HLA-DQB2, HLA-DRA, HLA-DRB1, HLA-DRB3, HLA-DRB4, HLA-DRB5, IFI30, LGMN, MARCHF1, MARCHF8, PIKFYVE, PYCARD, THBS1, TRAF6, TREM2, UNC93B1
Column: 42003_2025_9431_MOESM3_ESM.xlsx-Supplementary_Data_4-Unnamed_19

Genes (106): B2M, BTK, CALR, CD14, CD207, CD36, CHUK, CTSL, CTSS, CTSV, CYBA, CYBB, FCGR1A, FGA, FGB, FGG, HFE, HLA-A, HLA-B, HLA-C, HLA-E, HLA-F, HLA-G, HMGB1, IKBKB, IKBKG, ITGAV, ITGB5, LNPEP, LY96, MRC1, MRC2, MYD88, NCF1, NCF2, NCF4, PDIA3, PSMA1, PSMA2, PSMA3, PSMA4, PSMA5, PSMA6, PSMA7, PSMA8, PSMB1, PSMB10, PSMB11, PSMB2, PSMB3, PSMB4, PSMB5, PSMB6, PSMB7, PSMB8, PSMB9, PSMC1, PSMC2, PSMC3, PSMC4, PSMC5, PSMC6, PSMD1, PSMD10, PSMD11, PSMD12, PSMD13, PSMD14, PSMD2, PSMD3, PSMD4, PSMD5, PSMD6, PSMD7, PSMD8, PSMD9, PSME1, PSME2, PSME3, PSME4, PSMF1, RPS27A, S100A1, S100A8, S100A9, SEC22B, SEC61A1, SEC61A2, SEC61B, SEC61G, SEM1, SNAP23, STX4, TAP1, TAP2, TAPBP, TIRAP, TLR1, TLR2, TLR4, TLR6, UBA52, UBB, UBC, VAMP3, VAMP8
Column: 42003_2025_9431_MOESM3_ESM.xlsx-Supplementary_Data_4-Unnamed_20

Paper: PMC12868680
